Paper: PMC13806869
Source: Rummagene, which extracts columns of genes from supplementary tables. Genes are given as human symbols even where the study used another organism, and not in the table's order.

Column: v1.xml-Table_2-GeneName
Genes (10): BCL2, EGFR, PTGS2, PPARG, TNF, AKT1, HIF1A, ESR1, MMP9, IL1B
